Paper: PMC4637328
Gene lists read by software from the paper's tables and supplementary files (Rummagene). Names were converted to human gene symbols, whatever the organism studied; row order is not kept.

Column: oncotarget-06-19891.nxml--CNA-harboring_gene
Caption: maximum FDR of 5%. Significant associations were evident for different CNA events (Supplementary Tables S**2**)  Validated associations between copy number deletions and clinical outcomesPTENRB1TP53SMAD4APCMET
Genes (6): APC, SMAD4, MET, RB1, PTEN, TP53
